Gene lists read by software from the paper's tables and supplementary files (Rummagene). Names were converted to human gene symbols, whatever the organism studied; row order is not kept.

Genes (6): BRCA1, BRCA2, BRIP1, PALB2, RAD51C, RAD51D
Column: jamanetwopen-e2355324.nxml-Table_1-CSG

Genes (5): BRCA1, BRCA2, PALB2, RAD51C, RAD51D
Column: jamanetwopen-e2355324-s001.pdf-0-Unnamed_0

Paper: PMC10858404
